Paper: PMC10648335
Source: Rummagene, which extracts columns of genes from supplementary tables. Genes are given as human symbols even where the study used another organism, and not in the table's order.

Column: 13024_2023_677_MOESM1_ESM.docx-0-Protein
Caption: plasma samples were diluted and labelled with a tenfold molar excess of biotin (NHS-PEG4-biotin. 2**1**)  Additional file 1: Supplementary Table 1. Antibodies used in the suspension bead array plasma analysis. Supplementary Table 2. Proteins with different levels in PMC compared to NC. Supplementary Figure 1. Boxplots for the 13 proteins that differed between SMC and NC. Supplementary Figure 2. Boxplots for the 10 proteins that differed between SMC and PMC
Genes (76): AZGP1, FGA, IL1RAP, DNAJB1, CARNS1, CLSTN3, CAT, FUS, GBA1, CDH15, CTSL, CD14, AP2B1, IPO7, CASP14, AQP4, FDPS, CNN2, CCK, HCFC1, APOE, F5, GRIA4, IL6ST, DNAJC10, APOC1, CX3CR1, CD163, JUN, CX3CL1, APOA4, ACAN, CCL22, BEND6, KLF4, CSE1L, GAP43, AXL, DRP2, CHGA, C5, GLUL, GLUD1, CHMP2B, C9, GLA, C7, C1QA, GALNS, CHIT1, IL3, AAAS, LRG1, C8G, GRN, AFM, BAG3, CD44, LAMA2, LCAT, GDA, APOL1, CLEC2L, EIF4ENIF1, CHI3L1, CANX, HSPA6, FAT2, C4A, HMOX1, IL1B, KIF5A, CD200R1, HEXA, ADAMTS1, CD47

Column: 13024_2023_677_MOESM1_ESM.docx-0-Protein_1
Genes (79): PDYN, PGM2L1, LRP1, PTPRN2, REST, OLFML3, TMEM235, LRRFIP2, TNF, NUP160, PSAP, NFKB1, UBL3, ST6GAL2, SERPING1, RGPD1, YWHAH, TBK1, VGF, PRRT3, NUP107, OLFML1, XPO5, NEFM, SQOR, TENM2, MAPT, PFN1, LRRC4B, TRIM67, RELN, SEC63, NUP155, MYOC, PRKCA, RNASE1, NUP42, TLR4, YWHAE, S100A12, SEPTIN6, RGS7BP, XPOT, VSTM2B, RPH3A, SLITRK1, RIPK3, MAPK8IP2, SPR, TREM2, TMEM132B, TFEB, NUP153, TNR, SERPINF1, NPTX1, NPTXR, TARDBP, RIC8A, SYT5, NPTX2, OMG, RARS1, RANGAP1, NEFH, TNFSF10, LRP5, NCAN, SF3B1, TRAPPC10, MRC1, TMEM119, NUP58, P2RX7, SEC62, RAB39A, SORT1, NRGN, SERPINA3

Column: 13024_2023_Article_677.nxml--Protein
Caption: unique proteins with elevated levels in SMC (SMC vs NC or SMC vs PMC), 1**3**  Correlations between age and protein levels in mutation carriersRPH3AIL1BRGS7BPTFEBS100A12GLAEIF4ENIF1APOECHGALRRFIP2ADAMTS1LAMA2APOC1XPO5LCATNPTX2C7
Genes (17): S100A12, CHGA, EIF4ENIF1, GLA, TFEB, APOC1, IL1B, APOE, RGS7BP, XPO5, RPH3A, NPTX2, LAMA2, C7, LCAT, LRRFIP2, ADAMTS1
